Gene lists read by software from the paper's tables and supplementary files (Rummagene). Names were converted to human gene symbols, whatever the organism studied; row order is not kept.

Genes (28): B3GALT5 BCAS1 CLDN3 CNTNAP2 DUSP8 EFNA2 ETV4 FOXA2 GKN2 HHIP HOXA10 LRATD1 LRP4 NKD2 PEG10 PPP1R1B RAP1GAP REEP6 SCARA3 SHISA3 SLC26A3 SORBS2 TFF2 TLX1 TM4SF5 TNFSF11 WNK2 WNT4
Column: ppat.1003341.s009.doc-0-Gene
Caption: and 13 candidate oncogenes were found to be expressed at lower levels in hiEBVaGC (**Table S3**)  Representative genes with decreased expression in EBVaGC relative to EBVnGC.(DOC)  Click here for additional data file

Genes (473): ABCB6 ABCD2 ABI3 ACP5 ACSS1 ACTL10 ADA2 ADAMDEC1 ADGRE2 AGR3 AIF1 AIM2 ALKAL1 ALOX15B ALPK1 AMN ANKRD44 AOAH APOBEC3D APOBEC3G APOBEC3H APOL3 APOL6 ARAP2 ARHGAP25 ATF5 ATP11C ATP2C2 B3GALT5 B4GALNT4 BARX2 BATF2 BCAS1 BDH1 BIN2 BIRC3 BOK BRSK2 C11orf86 C1QA C1QB C1QC C1orf115 C1orf162 C3AR1 CA8 CACNG4 CADPS CALHM6 CAPN13 CBARP CCL3 CCL4 CCL5 CCR5 CCSER1 CD101 CD2 CD226 CD244 CD247 CD300LF CD38 CD3D CD3E CD3G CD40 CD48 CD52 CD53 CD6 CD74 CD80 CD84 CD86 CD8A CD8B CD96 CDH17 CDHR2 CDHR5 CDX1 CEACAM21 CGREF1 CHI3L1 CHP2 CHRM3 CHST11 CIITA CIMAP1B CKB CLDN15 CLDN3 CLEC12A CLEC2B CLEC2D CLEC7A CMKLR1 CNKSR3 CNTNAP2 COBL COCH COL9A1 CORO1A CRTAM CRYM CST7 CTSC CTSS CTSW CX3CL1 CXCL10 CXCL11 CXCL14 CXCL9 CXCR3 CXCR6 CYBB CYP2B6 CYP3A5 CYSLTR2 CYTIP DBNDD1 DCSTAMP DMXL2 DNAJC5B DOCK10 DOCK2 DOCK8 DOK2 DUSP8 EFHC2 EFNA2 EGR2 ELAPOR1 EMID1 EOMES EPPK1 EPSTI1 ERICH5 ESRRG ESYT3 ETV4 ETV7 EVI2B EVL F10 FAM3B FAM3D FAS FASLG FCER1G FCGR1A FCGR3A FCRL6 FDCSP FGD2 FGL2 FMO5 FOXA2 FPR3 FYB1 GAB3 GBP1 GBP2 GBP4 GBP5 GBP7 GCH1 GDPD2 GFRA3 GGT6 GIMAP2 GIMAP4 GIMAP5 GIMAP7 GKN2 GM2A GNG4 GNGT2 GOLT1A GPC3 GPD1 GPR141 GPR171 GPR174 GPR18 GRAP2 GRIN3A GSTA1 GSTA2 GUCY2C GYG2 GZMA GZMB GZMH GZMK HAPLN3 HAVCR2 HCK HCST HES6 HHIP HIVEP3 HK3 HLA-DMA HLA-DMB HLA-DOA HLA-DPA1 HLA-DPB1 HLA-DQA1 HLA-DQA2 HLA-DQB1 HLA-DQB2 HLA-DRA HLA-DRB1 HLA-DRB5 HMGCS2 HNF4A HOXA10 HOXA11 HOXA9 HPS5 HSD11B1 HSPA6 HVCN1 ICA1 ICAM1 IDO1 IFI16 IFI30 IFI35 IFI44L IFI6 IFIH1 IFIT3 IFNG IGSF6 IKZF1 IL10 IL10RA IL12RB1 IL17RE IL18BP IL21R IL2RB IL2RG IL32 IL4I1 IRF1 IRF2 ITGAE ITGAL ITGB2 ITK IYD JAK3 JPH1 KCNA3 KCNH2 KCNH8 KCNJ10 KCNJ3 KIF12 KLHDC7B KLHL6 KLK6 KLRD1 KLRK1 LAG3 LAMP3 LAP3 LCK LCP1 LCP2 LGMN LILRB1 LILRB4 LIPA LPXN LRATD1 LRP4 LRRN1 LTK LYPD3 LYPD5 MAP4K1 MARCO MCF2L MCUB MDM2 MEP1A MFSD6L MICB MILR1 MLYCD MOGAT3 MPV17L MRC1 MSI1 MSN MYO1A MYO1F MYO1G MYO7B MYOM3 NCF1 NCKAP1L NEK3 NKD2 NKG7 NLRC3 NMNAT3 NPC1L1 NPL NPNT NR1I2 NT5DC2 OAS2 OSCAR P2RX7 P2RY13 PAIP2B PARP14 PARP9 PCSK1N PDCD1LG2 PEG10 PHGDH PHGR1 PIK3AP1 PIK3CD PLA2G2D PLA2G4F PLA2G7 PLAAT4 PLEK PLEKHG6 PML POU2AF2 PPP1R16A PPP1R1B PPP2R2B PRF1 PRKCH PRLR PROC PSME2 PSTPIP1 PTAFR PTCH1 PTPN22 PTPRC PVRIG PYHIN1 QPRT RAB15 RAB3B RAC2 RAP1GAP RAPGEFL1 RASAL3 RASGRP1 RASSF4 RBP4 RCN1 RCOR2 REEP6 REG3A RIMKLA RNF186 RNF208 RNF213 ROBO2 RRM2B SAMD9L SAMHD1 SASH3 SCARA3 SCIMP SCPEP1 SERPINB2 SERPING1 SFMBT2 SGK2 SGSM1 SH2D1A SH3BGRL2 SHISA3 SIGLEC1 SIGLEC10 SIGLEC8 SIX1 SLA SLA2 SLAMF6 SLAMF7 SLAMF8 SLC13A2 SLC15A1 SLC15A3 SLC16A9 SLC20A2 SLC25A4 SLC26A3 SLC29A4 SLC31A2 SLC34A2 SLC35G1 SLC39A5 SLC3A1 SLC5A9 SLC6A20 SLC7A9 SLC9A7 SLFN12L SNX10 SNX20 SOD2 SORBS2 SOWAHA SP140 SPN SPTB SQOR ST3GAL5 STAT1 STX11 SYNE2 SYT1 SYT7 TAP1 TARP TBC1D10C TBX21 TFCP2L1 TFF2 TGM2 THEMIS TLR2 TLR8 TLX1 TM4SF5 TMEM82 TNFAIP2 TNFSF10 TNFSF11 TNFSF13B TRAFD1 TRAT1 TRHDE TRIM2 TRIM22 TTC22 TTR TYMP UBASH3A UBD UBE2L6 UGT2B15 USP2 VAMP5 VCAM1 VIPR1 VSIG2 WARS1 WDFY1 WNK2 WNT4 XAF1 XRN1 ZNF683 ZNF711
Column: ppat.1003341.s008.xls-Sheet2-Gene
Caption: (hiEBVaGC) samples relative to both EBVnGC and “low” EBVaGCs (loEBVaGC) samples (Figure 7A–B and **Table S2**)  Differential expression data of gastric carcinoma samples using EdgeR.(XLS)  Click here for additional data file

Paper: PMC3649992
